Paper: PMC8408166 (part 3 of 4)
Source: Rummagene, which extracts columns of genes from supplementary tables. Genes are given as human symbols even where the study used another organism, and not in the table's order.

Column: 41418_2021_786_MOESM2_ESM.xlsx-PRMT5-Gene
Caption: the DNA was amplified, labeled, and then sequenced (GEO accession number: GSE130194). Using a HiSeq**2**  Supplementary File 2
Genes (2212): A2M A3GALT2 AACS AADACL2 AAGAB AAK1 ABCA10 ABCA4 ABCA7 ABCB1 ABCB10 ABCB9 ABCC10 ABCC4 ABCF1 ABHD1 ABHD8 ABI1 ABI3BP ABL1 ABLIM1 ABLIM2 ACBD3 ACO2 ACOD1 ACOT6 ACOT7 ACP3 ACSBG1 ACSL5 ACSM2B ACSM6 ACSS2 ACTB ACTG1 ACTL9 ACTR3B ACYP1 ADAM11 ADAM12 ADAM32 ADAMTS10 ADAMTS13 ADAMTS17 ADAMTS19 ADAMTS6 ADAMTSL3 ADAP1 ADCY8 ADCY9 ADD2 ADD3 ADGRD1 ADGRE1 ADGRG7 ADGRL2 ADGRV1 ADNP ADORA2A ADPGK AFAP1L1 AFG1L AFG3L2 AGAP2 AGBL2 AGK AGMO AGPAT3 AGR2 AGTPBP1 AGTR1 AHR AIM2 AIP AK9 AKAP13 AKAP14 AKR1D1 AKT3 ALCAM ALDH1L1 ALDH5A1 ALDH7A1 ALDH9A1 ALG14 ALG3 ALG9 ALMS1 ALOX5 ALPK3 AMBRA1 AMFR AMPD3 AMPH AMZ2 ANK3 ANKFN1 ANKMY1 ANKRD11 ANKRD13A ANKRD17 ANKRD18A ANKRD30A ANKRD34C ANKRD36B ANKRD44 ANKRD55 ANKRD7 ANLN ANO2 ANO3 AOAH AOC1 AOPEP AP1G1 AP1M1 AP3S1 AP4E1 APAF1 APBB1IP APH1B APPL2 ARF1 ARHGAP15 ARHGAP17 ARHGAP28 ARHGAP42 ARHGAP9 ARHGEF11 ARHGEF16 ARHGEF18 ARHGEF35 ARHGEF39 ARID4B ARL6 ARL8A ARMC10 ARMC5 ARMH1 ARNT2 ARPC1A ARSH ARSL ASCC2 ASNS ASPN ASRGL1 ASTL ATF7 ATF7IP ATM ATMIN ATP11B ATP13A4 ATP2C1 ATP6V0A1 ATP6V0A2 ATP6V0A4 ATP6V0D2 ATP6V1G1 ATP8B4 ATR ATRNL1 ATXN2 AXIN1 AZI2 B3GNT5 B4GALT1 B4GALT3 BAIAP3 BANP BAP1 BBOF1 BBX BCAR1 BCAS1 BCAS3 BCL11A BCL9L BCLAF1 BDNF BEND7 BFSP1 BICD1 BIRC7 BMAL1 BMP7 BMX BNC2 BNIP5 BOC BORCS5 BPIFA2 BPIFB1 BPNT1 BRCA2 BRD1 BRD7 BRD8 BRF1 BRIP1 BRME1 BRPF3 BSPH1 BSX BZW2 C10orf90 C13orf42 C15orf40 C16orf95 C1GALT1C1 C1QL4 C1QTNF3 C1orf141 C20orf144 C4B C5 C5orf34 C5orf63 C7 C9orf57 CA5B CA8 CAAP1 CAB39L CABLES1 CABYR CACHD1 CACNA1A CACNA1S CACNA2D1 CACNA2D4 CACNB3 CACTIN CADM3 CALB1 CALHM3 CALR3 CAMK2A CAMK2B CAMK2G CAMSAP1 CAPN5 CAPN7 CAPNS1 CAPS2 CAPSL CARD10 CARD14 CARD8 CASP14 CASP5 CASZ1 CATSPERG CAVIN4 CBFA2T3 CBLB CBLIF CBX2 CBX7 CCDC146 CCDC150 CCDC166 CCDC171 CCDC190 CCDC33 CCDC38 CCDC57 CCDC62 CCDC88A CCDC88B CCDC90B CCKBR CCN5 CCNC CCNP CCSER1 CCSER2 CCT2 CD163 CD180 CD207 CD276 CD36 CD53 CD58 CD72 CD79A CD80 CD83 CD96 CDC14A CDC25C CDC27 CDH12 CDH16 CDH18 CDH23 CDH24 CDH5 CDK19 CDKL5 CDT1 CDYL2 CEACAM1 CEACAM21 CEBPZOS CELF2 CELSR2 CEND1 CENPF CENPH CENPT CEP112 CEP120 CEP170 CEP295 CER1 CERCAM CERS2 CES1 CES3 CES4A CFAP119 CFAP126 CFAP221 CFAP251 CFAP410 CFAP44 CFAP46 CFAP57 CFAP91 CFH CFHR1 CFHR3 CFHR5 CFL2 CFTR CGAS CGB3 CGN CHAF1A CHCHD3 CHD1 CHD2 CHD9 CHIA CHN1 CHP1 CHRM2 CHRNB4 CIAO2B CIB2 CIB3 CIBAR1 CIITA CIMIP4 CIT CIZ1 CKAP2 CKAP4 CKAP5 CKMT2 CLASP1 CLASP2 CLCA4 CLCN1 CLCN7 CLDN11 CLDN18 CLEC14A CLEC18B CLEC19A CLEC4A CLEC7A CLINT1 CLIP2 CLSTN3 CLUH CLVS1 CMIP CMPK1 CMSS1 CNBD1 CNGB1 CNIH4 CNKSR2 CNN3 CNOT1 CNOT11 CNOT7 CNPY2 CNTN2 CNTN5 CNTN6 CNTRL COBLL1 COG1 COG4 COG5 COL11A1 COL2A1 COL4A2 COL9A1 COMMD2 COMMD6 COPA COPRS COQ8B COX4I2 COX6C COX7A1 COXFA4L3 CPA3 CPE CPEB4 CPNE1 CPNE2 CPQ CPSF1 CPSF4L CR1L CRAT CREB1 CREB3 CREBBP CREBZF CRISPLD2 CRTAC1 CRY2 CSGALNACT1 CSHL1 CSTL1 CTHRC1 CTNNA1 CTNNAL1 CTNNB1 CTNND2 CTRB1 CTSC CTSS CTSZ CTTNBP2 CUX1 CWF19L1 CXCL13 CYC1 CYGB CYP11A1 CYP19A1 CYP20A1 CYP26B1 CYP2A6 CYP3A4 CYP4Z1 CYSLTR2 DAO DAPK1 DCBLD1 DCDC2 DCDC2B DCLRE1C DCP2 DCUN1D2 DDC DDI1 DDIAS DDIT3 DDN DDR1 DDR2 DDX21 DDX43 DDX60L DECR1 DEFB105A DENND1A DENND2B DENND3 DENND4B DENND5A DENND5B DEPDC5 DEPTOR DERA DET1 DEUP1 DGAT2 DGCR8 DGKB DGKG DGKI DHRS7B DHX37 DHX40 DHX57 DHX8 DIAPH3 DIP2C DISC1 DIXDC1 DLG1 DLG2 DLGAP1 DMAC2 DMC1 DMD DMKN DMPK DMRTB1 DMXL1 DNA2 DNAAF10 DNAH11 DNAH14 DNAH17 DNAI3 DNAJA4 DNAJB13 DNAJB6 DNAJC13 DNAJC17 DNAJC25 DNAJC8 DNAJC9 DNASE1 DNHD1 DNMT1 DNMT3L DNTTIP2 DOCK7 DOK2 DOK4 DPH6 DPY19L1 DPY19L2 DPY19L3 DRC8 DRG1 DST DTNB DTX2 DYNC2LI1 DYNLRB1 DZANK1 DZIP1L E2F7 EBF1 ECHDC2 ECM1 EDA2R EDC3 EDN1 EDN3 EDNRA EDRF1 EEF1A1 EFCAB10 EFCAB14 EFCAB5 EFCAB6 EFR3A EHBP1 EHBP1L1 EHHADH EIF2B1 EIF2D EIF3C EIF3E EIF4EBP3 EIF4G1 EIF4H ELAVL4 ELK4 ELL3 ELMO2 ELN ELOVL4 EMILIN2 EML1 ENDOU ENTPD4 ENTREP3 EP300 EPB41L2 EPB41L3 EPC2 EPS8L3 EQTN ERAP1 ERC1 ERC2 ERCC1 ERCC6L2 ERGIC1 ERN2 ERP44 ESR1 ETFB ETNK2 EVI5 EWSR1 EXD1 EXOC4 EXOC6 EXOC6B EYA4 F13B F2RL1 FAABTP FABP4 FABP9 FAF2 FAH FAM107B FAM120B FAM124A FAM135A FAM135B FAM13B FAM153A FAM161A FAM220A FAM222B FAM227A FAM24A FAM25A FAM43A FAM8A1 FARP2 FBN3 FBXO10 FBXO31 FBXO4 FBXO41 FBXO9 FBXW10 FBXW10B FBXW11 FCGR2B FCHO2 FCHSD2 FCMR FCN2 FERRY3 FETUB FGB FGD3 FGD4 FGD5 FGF5 FGF7 FGFR4 FGGY FH FHDC1 FHIP1B FHIP2A FKBP11 FKBP15 FKBP3 FKBP8 FLNA FLNC FLT3LG FLVCR2 FMN1 FMNL1 FMO4 FN1 FNIP1 FOCAD FOXB1 FOXE1 FOXK1 FOXK2 FOXP1 FOXP2 FPR3 FRA10AC1 FRMPD2 FRS2 FSD1L FTO FUBP3 FUT2 FXN FXR2 FXYD5 FYB2 FYN GAB1 GAB2 GABPB2 GAGE1 GAGE12C GAGE12G GALNT10 GALNT13 GALNT16 GANC GART GAS2L3 GATM GBX1 GCA GCC1 GCLM GCNT2 GCNT3 GDF15 GDF3 GDF6 GDPD4 GDPD5 GEMIN5 GFM1 GFOD1 GGACT GGCX GGH GGT7 GIMAP6 GIN1 GKN1 GLB1L3 GLCE GLDC GLRA1 GLRA3 GLUD1 GLYAT GNA12 GNAO1 GNAS GNE GNG4 GNL2 GNMT GNPNAT1 GNPTG GOLGA1 GOLGA2 GOLGA6B GOLGA6L25 GOLGA8A GOLGA8T GPATCH1 GPBP1 GPBP1L1 GPC5 GPHRA GPLD1 GPR107 GPR61 GPRC5A GPRIN2 GPX6 GRAMD1C GRAMD2B GRB10 GRIK5 GRK4 GRK5 GRM5 GRM8 GSDME GSTM3 GSTO2 GTF2F2 GTF2IRD2 GTF2IRD2B GTF3C6 GTPBP2 GULP1 H2BC1 HAPLN1 HAT1 HBG2 HCFC2 HDAC2 HDDC2 HDLBP HEATR5A HEATR5B HEBP1 HECTD2 HECTD3 HECTD4 HEG1 HERC1 HEXB HGD HHAT HIF1A HILPDA HIPK1 HIPK2 HIVEP3 HK1 HLA-DRA HMCN1 HMCN2 HMGN4 HMGXB3 HMGXB4 HNRNPR HOOK2 HOXA3 HOXA9 HPDL HPF1 HPS4 HPX HRG HS3ST5 HS3ST6 HSD17B2 HSD17B4 HSD3B2 HSPA4 HSPA9 HSPG2 HTN3 HTR4 HUS1B HYCC1 HYDIN ICMT IFI44L IFT57 IFT70A IFT80 IGF1R IGFL2 IL10RB IL11 IL1R1 IL1R2 IL20RB IL23R IL2RB IL33R ILF2 ILKAP IMPA1 INPP4A INPP4B INPP5A INPP5B INSC INSR INTS11 INTS12 INTS2 INTS3 INTS7 INTS8 INTU IPO8 IQCE IQGAP1 IQSEC3 IRAG2 IRAK1BP1 IRAK4 IREB2 IRF3 IRF8 IRS2 ISY1 ITGA1 ITGA2 ITGA7 ITGA8 ITGAE ITGB2 ITGB3 ITK ITPRID2 ITSN1 JADE1 JAK1 JAK2 JAML JARID2 JKAMP KALRN KANSL1 KBTBD12 KBTBD3 KCNAB1 KCNJ14 KCNJ15 KCNK2 KCNK9 KCNMB3 KCNN4 KCTD13 KCTD15 KCTD6 KDM3A KDM3B KDM4C KHDRBS3 KIAA0319L KIAA0513 KIAA0586 KIF1B KIF21A KIF22 KIF2A KIF2B KIF7 KIFC3 KLC4 KLF13 KLF15 KLHDC8A KLHL13 KLHL2 KLHL24 KLHL7 KLHL9 KMO KMT2C KMT2E KPNA2 KREMEN1 KRIT1 KRT15 KRT23 KRT27 KRT4 KRT82 KRT83 KRTAP10-10 KRTAP20-1 KRTAP6-1 KRTAP9-6 KXD1 L3MBTL1 LAMC3 LAMP1 LANCL2 LARP4B LARS1 LAT2 LBH LBR LCE1D LCE1E LCP1 LCP2 LDHA LDLR LEFTY1 LEMD3 LEPR LGALS3 LGALS3BP LGI4 LGR4 LHCGR LHX4 LHX9 LIFR LIMS1 LIPH LLGL1 LMF1 LMLN LMNB2 LMOD2 LMX1A LOC102725191 LOC400499 LOX LOXL3 LPCAT1 LPCAT2 LPP LRBA LRCH3 LRP12 LRRC19 LRRC28 LRRC30 LRRC37A3 LRRC42 LRRC49 LRRC71 LRRC8B LRRD1 LRRIQ3 LRRK1 LSAMP LSM14A LSM14B LSMEM1 LTBP1 LTBP3 LTBP4 LUC7L2 LY6D LYNX1 LYPLAL1 LYRM7 LYSMD3 LYZL1 MADD MAF MAG MAGI1 MAIP1 MAJIN MAL2 MAML1 MAML2 MAMLD1 MAN1A2 MAP10 MAP1B MAP2 MAP2K4 MAP3K20 MAP4K3 MAP4K5 MAP6 MAP7D1 MAPK10 MAPK9 MAPKAP1 MAPKBP1 MAPRE1 MARCHF2 MARK3 MARK4 MAST2 MAT1A MATN2 MAU2 MBD2 MBD3L3 MBD5 MBNL2 MBNL3 MBP MBTPS1 MCC MCCC1 MCEE MCF2L MCM10 MCM5 MCOLN3 MCRS1 MCTP1 MEAK7 MEF2C MEGF10 MELTF MESP2 MET METRNL METTL16 METTL2B MFAP5 MFN1 MGAT1 MGAT4B MGAT4C MGAT5 MGAT5B MGLL MIB1 MICAL2 MIGA1 MINDY2 MIOS MKLN1 MKNK1 MLANA MLF2 MLLT11 MME MMP2 MMS19 MOGS MON1B MORC2 MORF4L1 MOV10 MPDZ MPHOSPH9 MPP1 MPPED2 MPZL1 MRC2 MRE11 MRI1 MRLN MROH1 MROH6 MRPL11 MRPL16 MRPL30 MRPS27 MS4A2 MS4A4A MSI1 MSI2 MT1E MTA3 MTCH1 MTCL1 MTERF3 MTFR1 MTHFD2L MTHFS MTMR1 MTUS1 MTUS2 MTX3 MUC15 MUC3A MUCL1 MX1 MXD1 MYBBP1A MYCBP MYL1 MYLK MYLK3 MYO9A MYRF MYT1L NAGK NAIP NANOS3 NAP1L4 NAT10 NBPF1 NBPF20 NCAM2 NCAPG2 NCBP3 NCF1 NCF4 NCKAP5L NCOA6 NCOA7 NDUFA12 NDUFA2 NDUFA9 NDUFAF6 NEBL NECAB2 NECAB3 NEGR1 NEK6 NEK9 NELFCD NELL2 NEMP2 NETO2 NEXN NF1 NFE2L2 NFIA NFKBID NHSL1 NIBAN1 NIM1K NIN NIT2 NKTR NLRP12 NMB NME1 NME9 NMNAT2 NMRAL1 NOB1 NOC2L NOL9 NOS1AP NOTCH4 NOX4 NPEPPS NPIPB11 NPIPB5 NPL NPY4R NQO2 NR1D2 NR1I3 NR2C1 NR4A1 NR4A2 NR5A1 NR5A2 NRDC NRF1 NRG4 NRIP3 NRP1 NRXN1 NSD3 NSMAF NSUN7 NT5C3A NT5DC3 NTAN1 NTMT1 NTMT2 NTNG1 NUAK1 NUDT12 NUDT2 NUDT6 NUMB NUP153 NUP85 NUP93 NUTM2D NVL OAS2 OAS3 OASL OCIAD1 OCIAD2 OGA OGDHL OLFM3 ONECUT1 OPA1 OPHN1 OPN4 OPN5 OPTN OR10P1 OR10V1 OR11A1 OR11L1 OR1L3 OR1L8 OR2A4 OR2AT4 OR2L5 OR2T4 OR2Y1 OR51A2 OR52E6 OR52N1 OR52N5 OR52W1 OR56B1 OR5J2 OR5V1 OR6C1 OR6C4 OR6C75 OR8G3 OR8K5 OSBP2 OSBPL5 OSGEPL1 OSTM1 OTULINL OXR1 P2RX7 P2RY12 P3H1 P4HA2 P4HB PACSIN1 PAG1 PAM PANK2 PANK3 PAOX PAPOLG PARD3 PARP10 PARP11 PARP12 PARP15 PARP6 PARPBP PARVA PASK PBLD PBX1 PBXIP1 PC PCDH12 PCDHA5 PCDHAC1 PCDHB12 PCDHB13 PCM1 PCNX2 PCOLCE2 PCSK4 PCSK6 PCTP PCYT1B PDCD11 PDCD2 PDE1C PDE3B PDE4A PDE4B PDE4DIP PDE7A PDGFA PDGFC PDIA5 PDIK1L PDLIM1 PDLIM7 PDS5A PDXDC1 PDXK PDZD2 PEAR1 PENK PER1 PERM1 PEX1 PEX5 PEX6 PFKL PGAP3 PGBD4 PGBD5 PGD PGK1 PGLYRP3 PGRMC2 PHC1 PHETA1 PHF12 PHF14 PHF20L1 PHF21A PHF7 PHGDH PHKA2 PHLDB1 PHYHIPL PI15 PI4KB PIGC PIGK PIGU PIGZ PIK3IP1 PILRA PIP4K2A PIP5K1A PIR PITPNM2 PKD1L1 PKN1 PKNOX1 PKP2 PLA2G15 PLA2G4A PLA2G4C PLA2G6 PLAG1 PLAGL1 PLBD2 PLCXD2 PLD1 PLEK PLEKHA8 PLEKHH2 PLEKHJ1 PLK2 PLLP PLPP3 PLPPR5 PLSCR1 PLXNC1 PNISR POGK POGLUT1 POGZ POLD1 POLDIP3 POLE POLE4 POLK POLQ POLR1B POLR3A POLR3E POMGNT1 POPDC3 PORCN POT1 POU2F1 POU6F1 POU6F2 PPA2 PPARD PPEF1 PPFIA2 PPFIBP2 PPHLN1 PPID PPIL4 PPM1L PPP1R12A PPP1R12B PPP1R1C PPP2R2A PPP2R3C PPP2R5A PPP2R5D PPP6R1 PPP6R3 PRAM1 PRB2 PRCP PRDM4 PRDM6 PRDM9 PRDX1 PRDX2 PREX2 PRG4 PRICKLE1 PRIM2 PRKACB PRKAG2 PRKCA PRKCB PRKCD PRKCE PRKRIP1 PRLR PRMT2 PRODH PRPF40A PRPF6 PRPF8 PRR13 PRR20B PRR4 PRRC2C PRRX1 PRSS57 PRTN3 PSG5 PSKH2 PSMD4 PSMD5 PSME4 PSMG4 PTBP3 PTCH1 PTCHD3 PTGFR PTGFRN PTK2 PTPDC1 PTPN12 PTPN14 PTPN18 PTPN3 PTPN4 PTPN9 PTPRC PTPRJ PTPRM PTPRO PTPRS PTRHD1 PTX4 PUM1 PWP2 PWWP2A QTGAL QTMAN QTRT2 R3HDM2 RAB11FIP3 RAB11FIP4 RAB27A RAB31 RAB40B RAB40C RAB6A RABEP2 RABGAP1 RABGAP1L RABL3 RAD17 RAD52 RAD54L RAI14 RALB RALGAPA2 RALGPS1 RALYL RANBP17 RANGRF RAP1B RAPGEF6 RAPGEFL1 RASA4 RASAL2 RASGRP3 RAX2 RB1 RBBP4 RBBP6 RBM15 RBM17 RBM26 RBM34 RBM4 RBM41 RBM45 RBM47 RBM4B RBM7 RBP5 RBPMS RBX1 RC3H1 RCC1 RCOR3 RDH13 RDX REDIC1 RELCH RETREG3 RFC2 RFX1 RFX8 RGL1 RGL3 RGPD2 RGPD4 RGPD5 RGPD6 RGPD8 RGS18 RGS20 RGS3 RHBDF1 RHEB RHOBTB1 RHOBTB2 RHOF RHOU RIC3 RIC8B RIMS3 RIOK2 RLN1 RMC1 RMDN2 RMND5A RMND5B RMP64 RNASE3 RND3 RNF13 RNF130 RNF149 RNF183 RNF20 RNF212 RNF217 RNF43 RNF44 RP9 RPA1 RPGR RPH3A RPL31 RPL35 RPL39L RPS19 RPS25 RPS3A RPS6KA3 RPS6KA4 RPTOR RREB1 RS1 RSBN1 RSF1 RSPH14 RSPH4A RSPRY1 RTKN RTN2 RTP2 RUFY2 RUNX1 RUNX1T1 RUVBL1 RWDD3 RXRA RYR1 RYR2 S100P SACK1H SAMD10 SAMD12 SAMD9 SAMM50 SARDH SAV1 SAXO4 SAYSD1 SBF2 SBSPON SCAI SCAPER SCARB1 SCD5 SCN9A SCRN3 SCTR SCYL2 SDC2 SDC4 SDR42E1 SEC16A SECISBP2 SEL1L SEMA3D SEMA5A SEMA6A SEMA6C SEMA6D SENP2 SENP5 SENP7 SEPTIN4 SEPTIN7 SEPTIN8 SERAC1 SERF1A SERPINB9 SERPINI2 SESN1 SESTD1 SETMAR SEZ6 SFMBT2 SFSWAP SFT2D1 SFTPB SGIP1 SGK3 SGO1 SGPL1 SGSM3 SH2B1 SH2D1B SH2D5 SH3GLB2 SH3PXD2B SH3TC2 SHARPIN SHISA9 SIDT1 SIGLEC15 SIL1 SIMC1 SIN3A SIN3B SIRAL2 SIRT3 SIRT4 SKAP2 SKIC8 SKP1 SLBP SLC12A4 SLC16A11 SLC17A3 SLC17A8 SLC1A7 SLC22A1 SLC22A2 SLC23A3 SLC25A16 SLC25A18 SLC25A26 SLC25A27 SLC25A42 SLC25A51 SLC26A2 SLC26A5 SLC33A1 SLC35D1 SLC35E3 SLC36A4 SLC37A1 SLC38A4 SLC39A12 SLC39A3 SLC41A1 SLC44A1 SLC44A4 SLC4A2 SLC4A8 SLC5A12 SLC6A12 SLC6A13 SLC6A17 SLC7A11 SLC7A14 SLC7A7 SLC8A1 SLC8B1 SLC9C2 SLCO2B1 SLITRK1 SMARCA2 SMARCA4 SMC5 SMG1 SMG7 SMIM12 SMIM15 SMIM3 SMIM7 SMYD3 SMYD4 SNAP23 SNF8 SNRNP40 SNRPG SNTB1 SNUPN SNX1 SNX14 SNX16 SNX24 SNX29 SNX31 SNX33 SNX4 SNX6 SOBP SOCS1 SORBS1 SORBS2 SORD SORT1 SOSTDC1 SOX21 SOX6 SP140L SPAG17 SPAG9 SPATA17 SPATA22 SPATA31G1 SPATA31H1 SPATA9 SPATC1 SPDYA SPDYE12 SPDYE3 SPECC1 SPEF2 SPESP1 SPG21 SPHKAP SPI1 SPICE1 SPIDR SPIN2B SPINK5 SPINT4 SPOCD1 SPOCK1 SPOCK2 SPPL3 SPRR2F SPRR2G SPTBN1 SPTBN2 SREK1IP1 SRFBP1 SRGAP3 SRP68 SRSF7 SSBP2 SSR1 SSX2IP ST3GAL4 ST6GAL1 ST6GALNAC3 ST6GALNAC5 ST8SIA1 ST8SIA4 STAMBPL1 STARD13 STAT6 STAU2 STIM1 STK10 STK32C STMN2 STOX2 STRBP STRIP2 STX12 STX2 STX4 STXBP3 SUCO SUGCT SUGP1 SULF1 SULT1A1 SUMF2 SUN2 SUN3 SUN5 SUPT6H SUPV3L1 SURF6 SUSD1 SV2A SVIL SVOP SWAP70 SYCE3 SYCP3 SYNE1 SYNE2 SYNGAP1 SYNJ1 SYNPO SYS1 SYT10 SYT14 SZRD1 TAAR5 TAB2 TACC2 TACR1 TAF11 TAF13 TAF1D TAF2 TAF6 TAFA1 TAMALIN TANC2 TAOK3 TAPT1 TARBP1 TARS3 TAS2R30 TAS2R4 TBATA TBC1D10A TBC1D15 TBC1D4 TBC1D5 TBC1D8 TBCCD1 TBK1 TBL1X TBL1XR1 TBX15 TCERG1 TCF24 TCF25 TCF7L2 TCHHL1 TCN1 TCOF1 TCP11 TCP11L1 TDO2 TDRD1 TDRD3 TDRD7 TEAD1 TEC TEKT5 TENT2 TERT TESMIN TESPA1 TET1 TET3 TG TGM5 TGS1 THADA THBS3 THG1L THNSL2 THOC5 THSD4 THSD7A THUMPD2 TIE1 TIGIT TIMM8A TIPARP TJAP1 TJP2 TLDC2 TLX1 TMBIM4 TMC1 TMC5 TMCC1 TMCO2 TMEM106B TMEM106C TMEM127 TMEM131L TMEM161B TMEM183A TMEM184B TMEM209 TMEM212 TMEM220 TMEM231 TMEM250 TMEM252 TMEM266 TMEM268 TMEM39B TMEM44 TMEM59 TMEM70 TMEM86B TMEM9 TMF1 TMIGD3 TMOD1 TMPRSS12 TMT1B TMTC1 TMTC2 TNC TNFRSF11B TNFRSF1A TNFSF13B TNIP1 TNKS TNNI1 TNNI3 TNNT2 TNPO2 TNRC6B TOB2 TOGARAM1 TOM1 TOP1MT TOX2 TP53BP1 TP53TG5 TPCN1 TPD52L1 TPM2 TPP2 TPPP3 TPRG1 TRABD2A TRAM2 TRAP1 TRAPPC13 TRAPPC3 TRAPPC3L TRAPPC9 TRHR TRIM15 TRIM16 TRIM23 TRIM26 TRIM33 TRIM36 TRIM37 TRIM43 TRIM43B TRIM45 TRIM55 TRIM66 TRIO TRMT44 TRMT61B TRPA1 TRPC6 TRPM7 TRPS1 TRUB2 TSC1 TSC22D1 TSG101 TSGA13 TSHB TSLIG3A TSPAN3 TSPAN5 TSPAN7 TSR1 TTC17 TTC3 TTC39A TTC39B TTC6 TTC9C TTF1 TTK TTLL7 TTLL9 TTPAL TUBA1B TUBA1C TUBD1 TUBE1 TUBGCP6 TULP2 TUT4 TWIST2 TXNDC15 TXNL4A TYW1 U2AF1 UACA UBAC2 UBALD1 UBAP1 UBAP2L UBE2L3 UBE2V2 UBE2W UBLCP1 UBR1 UCK2 UCKL1 UEVLD UGGT1 UHRF2 UIMC1 ULK2 ULK3 ULK4 UNKL UPB1 UQCC1 UQCR10 URGCP UROS USH2A USO1 USP13 USP14 USP15 USP17L15 USP17L22 USP17L26 USP17L29 USP17L5 USP22 USP24 USP37 USP39 USP43 USP7 UTP18 UVRAG VANGL1 VASH2 VASP VCAM1 VCP VDAC2 VEGFC VGLL4 VIPR2 VIT VMP1 VPS13A VPS41 VPS45 VPS50 VPS8 VPS9D1 VRK2 VWA2 VXN WAC WASHC1 WASHC3 WASHC4 WDR11 WDR12 WDR17 WDR18 WDR19 WDR27 WDR45B WDR7 WDR76 WDR83OS WDR86 WEE1 WEE2 WFDC1 WIZ WNT3A WNT5B WNT7B WWC2 WWP1 WWP2 XDH XK XPO5 XPO6 XRN1 XRRA1 YLPM1 YPEL2 YTHDF3 YY1 ZBBX ZBED5 ZBTB45 ZBTB6 ZC3H11C ZC3H18 ZC3H3 ZC3H4 ZCCHC7 ZCWPW1 ZDHHC17 ZDHHC19 ZEB2 ZFAND2A ZFAT ZFP69 ZFP91 ZFPM2 ZFYVE19 ZFYVE26 ZHX3 ZIC5 ZIM2 ZMIZ1 ZMIZ2 ZMYM1 ZNF148 ZNF16 ZNF169 ZNF180 ZNF195 ZNF212 ZNF215 ZNF227 ZNF236 ZNF250 ZNF280D ZNF304 ZNF318 ZNF319 ZNF354B ZNF358 ZNF385A ZNF404 ZNF431 ZNF444 ZNF469 ZNF48 ZNF491 ZNF521 ZNF536 ZNF550 ZNF551 ZNF573 ZNF575 ZNF584 ZNF589 ZNF638 ZNF664 ZNF674 ZNF706 ZNF710 ZNF714 ZNF768 ZNF780B ZNFX1 ZNG1A ZNG1B ZNG1E ZNRD2 ZNRF2 ZRANB3 ZWINT ZZZ3

Column: 41418_2021_786_MOESM2_ESM.xlsx-PRMT5-Unnamed_1
Caption: the DNA was amplified, labeled, and then sequenced (GEO accession number: GSE130194). Using a HiSeq**2**  Supplementary File 2
Genes (2240): A2M A3GALT2 AACS AADACL2 AAGAB AAK1 AATF ABCA10 ABCA4 ABCA7 ABCB1 ABCB10 ABCB9 ABCC10 ABCC4 ABCF1 ABHD1 ABHD8 ABI1 ABI3BP ABL1 ABLIM1 ABLIM2 ACACA ACBD3 ACO2 ACOD1 ACOT6 ACOT7 ACP3 ACSBG1 ACSL5 ACSM2B ACSM6 ACSS2 ACTB ACTG1 ACTL9 ACTR3B ACYP1 ADAM11 ADAM12 ADAM32 ADAMTS10 ADAMTS13 ADAMTS17 ADAMTS19 ADAMTS6 ADAMTSL3 ADAP1 ADCY8 ADCY9 ADD2 ADD3 ADGRD1 ADGRE1 ADGRG7 ADGRL2 ADGRV1 ADNP ADORA2A ADORA3 ADPGK AFAP1L1 AFG1L AFG3L2 AGAP2 AGBL2 AGK AGMO AGPAT3 AGR2 AGTPBP1 AGTR1 AHR AIM2 AIP AK9 AKAP13 AKAP14 AKR1D1 AKT3 ALCAM ALDH1L1 ALDH5A1 ALDH7A1 ALDH9A1 ALG14 ALG3 ALG9 ALMS1 ALOX5 ALPK3 AMBRA1 AMFR AMPD3 AMPH AMZ2 ANK3 ANKFN1 ANKMY1 ANKRD11 ANKRD13A ANKRD17 ANKRD18A ANKRD30A ANKRD34C ANKRD36B ANKRD44 ANKRD55 ANKRD7 ANLN ANO2 ANO3 ANTXRL AOAH AOC1 AOPEP AP1G1 AP1M1 AP3S1 AP4E1 APAF1 APBB1IP APH1B APPL2 ARF1 ARHGAP15 ARHGAP17 ARHGAP28 ARHGAP42 ARHGAP9 ARHGEF11 ARHGEF16 ARHGEF18 ARHGEF35 ARHGEF39 ARID4B ARL6 ARL8A ARMC10 ARMC5 ARMH1 ARNT2 ARPC1A ARSH ARSL ASCC2 ASNS ASPN ASRGL1 ASTL ATF7 ATF7IP ATM ATMIN ATP11B ATP13A4 ATP2C1 ATP6V0A1 ATP6V0A2 ATP6V0A4 ATP6V0D2 ATP6V1G1 ATP8B4 ATR ATRNL1 ATXN2 AXIN1 AZI2 B3GNT5 B4GALT1 B4GALT3 BAIAP3 BANP BAP1 BBOF1 BBX BCAR1 BCAS1 BCAS3 BCL11A BCL9L BCLAF1 BDNF BEND7 BFSP1 BICD1 BIRC7 BMAL1 BMP7 BMX BNC2 BNIP5 BOC BORCS5 BPIFA2 BPIFB1 BPNT1 BRCA2 BRD1 BRD7 BRD8 BRF1 BRIP1 BRME1 BRPF3 BSPH1 BSX BZW2 C10orf90 C13orf42 C15orf40 C16orf95 C1GALT1C1 C1QL4 C1QTNF3 C1orf141 C20orf144 C4B C5 C5orf34 C5orf63 C7 C9orf57 CA5B CA8 CAAP1 CAB39L CABLES1 CABYR CACHD1 CACNA1A CACNA1S CACNA2D1 CACNA2D4 CACNB3 CACTIN CADM3 CALB1 CALHM3 CALR3 CAMK2A CAMK2B CAMK2G CAMSAP1 CAPN5 CAPN7 CAPNS1 CAPS2 CAPSL CARD10 CARD14 CARD8 CASP14 CASP5 CASZ1 CATSPERG CAVIN4 CBFA2T3 CBLB CBX2 CBX7 CCDC146 CCDC150 CCDC166 CCDC171 CCDC177 CCDC190 CCDC33 CCDC38 CCDC57 CCDC62 CCDC88A CCDC88B CCDC90B CCKBR CCN5 CCNC CCNP CCSER1 CCSER2 CCT2 CD163 CD180 CD207 CD276 CD36 CD53 CD58 CD72 CD79A CD80 CD83 CD96 CDC14A CDC25C CDC27 CDH12 CDH16 CDH18 CDH23 CDH24 CDH5 CDK19 CDKL5 CDT1 CDYL2 CEACAM1 CEACAM21 CELF2 CELSR2 CEND1 CENPF CENPH CENPT CEP112 CEP120 CEP170 CEP295 CER1 CERCAM CERS2 CES1 CES3 CES4A CFAP119 CFAP126 CFAP221 CFAP251 CFAP410 CFAP44 CFAP46 CFAP47 CFAP57 CFAP91 CFH CFHR1 CFHR3 CFHR5 CFL2 CFTR CGAS CGN CHAF1A CHCHD3 CHD1 CHD2 CHD9 CHIA CHN1 CHP1 CHRM2 CHRNB4 CIAO2B CIB2 CIB3 CIBAR1 CIITA CIMIP4 CIT CIZ1 CKAP2 CKAP4 CKAP5 CKMT2 CLASP1 CLASP2 CLCA4 CLCN1 CLCN7 CLDN11 CLDN18 CLEC14A CLEC18B CLEC19A CLEC4A CLEC7A CLINT1 CLIP2 CLN3 CLSTN3 CLUH CLVS1 CMIP CMPK1 CMSS1 CNBD1 CNGB1 CNIH4 CNKSR2 CNN3 CNOT1 CNOT11 CNOT7 CNPY2 CNTN2 CNTN5 CNTN6 CNTRL COBLL1 COG1 COG4 COG5 COL11A1 COL2A1 COL4A2 COL9A1 COMMD2 COMMD6 COPA COPRS COQ8B COX4I2 COX6C COX7A1 COXFA4L3 CPA3 CPE CPEB4 CPNE1 CPNE2 CPQ CPSF1 CPSF4L CR1L CRAT CREB1 CREB3 CREBBP CREBZF CRISPLD2 CRTAC1 CRY2 CSGALNACT1 CSHL1 CSTL1 CTHRC1 CTNNA1 CTNNAL1 CTNNB1 CTNND2 CTRB1 CTSC CTSS CTSZ CTTNBP2 CUX1 CWF19L1 CXCL13 CYC1 CYGB CYP11A1 CYP19A1 CYP20A1 CYP26B1 CYP2A6 CYP3A4 CYP4Z1 CYSLTR2 DAO DAPK1 DCBLD1 DCDC2 DCDC2B DCLRE1C DCP2 DCUN1D2 DDC DDI1 DDIAS DDIT3 DDN DDR1 DDR2 DDX21 DDX43 DDX60L DECR1 DEFB105A DENND1A DENND2B DENND3 DENND4B DENND5A DENND5B DEPDC5 DEPTOR DERA DET1 DEUP1 DGAT2 DGCR8 DGKB DGKG DGKI DHRS7B DHX37 DHX40 DHX57 DHX8 DIAPH3 DIP2C DISC1 DIXDC1 DLG1 DLG2 DLGAP1 DMAC2 DMC1 DMD DMKN DMPK DMRTB1 DMXL1 DNA2 DNAAF10 DNAH11 DNAH14 DNAH17 DNAI3 DNAJA4 DNAJB13 DNAJB6 DNAJC13 DNAJC17 DNAJC25 DNAJC8 DNAJC9 DNASE1 DNHD1 DNMT1 DNMT3L DNTTIP2 DOCK7 DOK2 DOK4 DPH6 DPY19L1 DPY19L2 DPY19L3 DRC8 DRG1 DST DTNB DTX2 DUSP14 DUX4 DYNC2LI1 DYNLRB1 DZANK1 DZIP1L E2F7 EBF1 ECHDC2 ECM1 EDA2R EDC3 EDN1 EDN3 EDNRA EDRF1 EEF1A1 EFCAB10 EFCAB14 EFCAB5 EFCAB6 EFR3A EHBP1 EHBP1L1 EHHADH EIF2B1 EIF2D EIF3C EIF3E EIF4EBP3 EIF4G1 EIF4H ELAVL4 ELK4 ELL3 ELMO2 ELN ELOVL4 EMILIN2 EML1 ENDOU ENTPD4 ENTREP3 EP300 EPB41L2 EPB41L3 EPC2 EPS8L3 EQTN ERAP1 ERC1 ERC2 ERCC1 ERCC6L2 ERGIC1 ERN2 ERP44 ESR1 ETFB ETNK2 EVI5 EWSR1 EXD1 EXOC4 EXOC6 EXOC6B EYA4 F13B F2RL1 FAABTP FABP4 FABP9 FAF2 FAH FAM107B FAM120B FAM124A FAM135A FAM135B FAM13B FAM153A FAM161A FAM220A FAM222B FAM227A FAM24A FAM25A FAM43A FAM8A1 FARP2 FBN3 FBXO10 FBXO31 FBXO4 FBXO41 FBXO9 FBXW10 FBXW10B FBXW11 FCGR2B FCHO2 FCHSD2 FCMR FCN2 FERRY3 FETUB FGB FGD3 FGD4 FGD5 FGF5 FGF7 FGFR4 FGGY FH FHDC1 FHIP1B FHIP2A FKBP11 FKBP15 FKBP3 FKBP8 FLNA FLNC FLT3LG FLVCR2 FMC1-LUC7L2 FMN1 FMNL1 FMO4 FN1 FNIP1 FOCAD FOXB1 FOXD4L6 FOXE1 FOXK1 FOXK2 FOXP1 FOXP2 FPR3 FRA10AC1 FRMPD2 FRS2 FSD1L FTO FUBP3 FUT2 FXN FXR2 FXYD5 FYB2 FYN GAB1 GAB2 GABPB2 GAGE1 GAGE12C GAGE12G GAGE2B GALNT10 GALNT13 GALNT16 GANC GART GAS2L2 GAS2L3 GATM GBX1 GCA GCC1 GCLM GCNT2 GCNT3 GDF15 GDF3 GDF6 GDPD4 GDPD5 GEMIN5 GFM1 GFOD1 GGACT GGCX GGH GGT7 GIMAP6 GIN1 GKN1 GLB1L3 GLCE GLDC GLRA1 GLRA3 GLUD1 GLYAT GNA12 GNAO1 GNAS GNE GNG4 GNL2 GNMT GNPNAT1 GNPTG GOLGA1 GOLGA2 GOLGA6B GOLGA6L1 GOLGA8A GOLGA8T GPATCH1 GPBP1 GPBP1L1 GPC5 GPHRA GPLD1 GPR107 GPR61 GPR75-ASB3 GPRC5A GPRIN2 GPX6 GRAMD1C GRAMD2B GRB10 GRIK5 GRK4 GRK5 GRM5 GRM8 GSDME GSTM3 GSTO2 GTF2F2 GTF2I GTF2IRD2 GTF2IRD2B GTF3C6 GTPBP2 GULP1 H2BC1 HAPLN1 HAT1 HBG2 HCFC2 HDAC2 HDDC2 HDLBP HEATR5A HEATR5B HEBP1 HECTD2 HECTD3 HECTD4 HEG1 HERC1 HEXB HGD HHAT HIF1A HILPDA HIPK1 HIPK2 HIVEP3 HK1 HLA-DRA HMCN1 HMCN2 HMGN4 HMGXB3 HMGXB4 HNRNPR HOOK2 HOXA3 HOXA9 HPDL HPF1 HPS4 HPX HRG HS3ST5 HS3ST6 HSD17B2 HSD17B4 HSD3B2 HSPA4 HSPA9 HSPG2 HTN3 HTR4 HUS1B HYCC1 HYDIN ICMT IFI44L IFT57 IFT70A IFT80 IGF1R IGFL2 IKBKG IL10RB IL11 IL1R1 IL1R2 IL20RB IL23R IL2RB IL33R ILF2 ILKAP IMPA1 INPP4A INPP4B INPP5A INPP5B INSC INSR INTS11 INTS12 INTS2 INTS3 INTS7 INTS8 INTU IPO8 IQCE IQGAP1 IQSEC3 IRAG2 IRAK1BP1 IRAK4 IREB2 IRF3 IRF8 IRS2 ISY1 ITGA1 ITGA2 ITGA7 ITGA8 ITGAE ITGB2 ITGB3 ITK ITPRID2 ITSN1 JADE1 JAK1 JAK2 JAML JARID2 JKAMP KALRN KANSL1 KBTBD12 KBTBD3 KCNAB1 KCNJ14 KCNJ15 KCNK2 KCNK9 KCNMB3 KCNN4 KCTD13 KCTD15 KCTD6 KDM3A KDM3B KDM4C KHDRBS3 KIAA0319L KIAA0513 KIAA0586 KIF1B KIF21A KIF22 KIF2A KIF2B KIF7 KIFC3 KLC4 KLF13 KLF15 KLHDC8A KLHL13 KLHL2 KLHL24 KLHL7 KLHL9 KMO KMT2C KMT2E KPNA2 KREMEN1 KRIT1 KRT15 KRT23 KRT27 KRT4 KRT82 KRT83 KRTAP10-10 KRTAP20-1 KRTAP6-1 KRTAP9-6 KXD1 L3MBTL1 LAMC3 LAMP1 LANCL2 LARP4B LARS1 LAT2 LBH LBR LCE1D LCE1E LCP1 LCP2 LDHA LDLR LEFTY1 LEMD3 LEPR LGALS3 LGALS3BP LGI4 LGR4 LHCGR LHX4 LHX9 LIFR LIMS1 LIPH LLGL1 LMF1 LMLN LMNB2 LMOD2 LMX1A LOX LOXL3 LPCAT1 LPCAT2 LPP LRBA LRCH3 LRP12 LRRC19 LRRC28 LRRC30 LRRC37A3 LRRC42 LRRC49 LRRC71 LRRC8B LRRD1 LRRIQ3 LRRK1 LSAMP LSM14A LSM14B LSMEM1 LTBP1 LTBP3 LTBP4 LY6D LYNX1 LYPD8 LYPLAL1 LYRM7 LYSMD3 LYZL1 MADD MAF MAG MAGI1 MAJIN MAL2 MAML1 MAML2 MAMLD1 MAN1A2 MAP10 MAP1B MAP1LC3B2 MAP2 MAP2K4 MAP3K20 MAP4K3 MAP4K5 MAP6 MAP7D1 MAPK10 MAPK9 MAPKAP1 MAPKBP1 MAPRE1 MARK3 MARK4 MAST2 MAT1A MATN2 MAU2 MBD2 MBD3L3 MBD5 MBNL2 MBNL3 MBP MBTPS1 MCC MCCC1 MCEE MCF2L MCM10 MCM5 MCOLN3 MCRS1 MCTP1 MEAK7 MEF2C MEGF10 MELTF MESP2 MET METRNL METTL16 METTL2B MFAP5 MFN1 MGAT1 MGAT4B MGAT4C MGAT5 MGAT5B MGLL MIB1 MICAL2 MIGA1 MINDY2 MIOS MKLN1 MKNK1 MLANA MLF2 MLLT11 MME MMP2 MMP28 MMS19 MOGS MON1B MORC2 MORF4L1 MOV10 MPDZ MPHOSPH9 MPP1 MPPED2 MPZL1 MRC2 MRE11 MRI1 MRLN MROH1 MROH6 MRPL11 MRPL16 MRPL30 MRPS27 MS4A2 MS4A4A MSI1 MSI2 MT1E MTA3 MTCH1 MTCL1 MTERF3 MTFR1 MTHFD2L MTHFS MTMR1 MTUS1 MTUS2 MTX3 MUC15 MUC3A MUCL1 MX1 MXD1 MYBBP1A MYCBP MYL1 MYLK MYLK3 MYO9A MYRF MYT1L NAGK NAIP NANOS3 NAP1L4 NAT10 NBPF1 NBPF8 NBPF9 NCAM2 NCAPG2 NCBP3 NCF1 NCF4 NCKAP5L NCOA6 NCOA7 NDUFA12 NDUFA2 NDUFA9 NDUFAF6 NEBL NECAB2 NECAB3 NEGR1 NEK6 NEK9 NELFCD NELL2 NEMP2 NETO2 NEXN NF1 NFE2L2 NFIA NFKBID NHSL1 NIBAN1 NIM1K NIN NIT2 NKTR NLRP12 NMB NME1 NME9 NMNAT2 NMRAL1 NOB1 NOC2L NOL9 NOMO2 NOS1AP NOTCH4 NOX4 NPEPPS NPIPB11 NPIPB5 NPL NPY4R NQO2 NR1D2 NR1I3 NR2C1 NR4A1 NR4A2 NR5A1 NR5A2 NRDC NRF1 NRG4 NRIP3 NRP1 NRXN1 NSD3 NSMAF NSUN7 NT5C3A NT5DC3 NTAN1 NTMT1 NTMT2 NTNG1 NUAK1 NUDT12 NUDT2 NUDT6 NUMB NUP153 NUP85 NUP93 NUTM2D NVL OAS2 OAS3 OASL OCIAD1 OCIAD2 OGA OGDHL OLFM3 ONECUT1 OPA1 OPHN1 OPN4 OPN5 OPTN OR10P1 OR10V1 OR11A1 OR11L1 OR1L3 OR1L8 OR2A4 OR2AT4 OR2L5 OR2T4 OR2Y1 OR4F29 OR51A2 OR52E6 OR52N1 OR52N5 OR52R1 OR52W1 OR56B1 OR5D13 OR5J2 OR5V1 OR6C1 OR6C4 OR6C75 OR8G3 OR8K5 OSBP2 OSBPL5 OSGEPL1 OSTM1 OTULINL OXR1 P2RX7 P2RY12 P3H1 P4HA2 P4HB PACSIN1 PAG1 PALM2AKAP2 PAM PANK2 PANK3 PAOX PAPOLG PARD3 PARP10 PARP11 PARP12 PARP15 PARP6 PARPBP PARVA PASK PBLD PBX1 PBXIP1 PC PCDH12 PCDHA5 PCDHAC1 PCDHB12 PCDHB13 PCM1 PCNX2 PCOLCE2 PCSK4 PCSK6 PCTP PCYT1B PDCD11 PDCD2 PDE1C PDE3B PDE4A PDE4B PDE4DIP PDE7A PDGFA PDGFC PDIA5 PDIK1L PDLIM1 PDLIM7 PDS5A PDXDC1 PDXK PDZD2 PEAR1 PENK PER1 PERM1 PEX1 PEX5 PEX6 PFKL PGAP3 PGBD4 PGBD5 PGD PGK1 PGLYRP3 PGRMC2 PHC1 PHETA1 PHF12 PHF14 PHF20L1 PHF21A PHF7 PHGDH PHKA2 PHLDB1 PHYHIPL PI15 PI4KB PIGC PIGK PIGU PIGZ PIK3IP1 PILRA PIP4K2A PIP5K1A PIR PITPNM2 PKD1L1 PKN1 PKNOX1 PKP2 PLA2G15 PLA2G4A PLA2G4C PLA2G6 PLAG1 PLAGL1 PLBD2 PLCXD2 PLD1 PLEK PLEKHA8 PLEKHH2 PLEKHJ1 PLK2 PLLP PLPP3 PLPPR5 PLSCR1 PLXNC1 PNISR POGK POGLUT1 POGZ POLD1 POLDIP3 POLE POLE4 POLK POLQ POLR1B POLR3A POLR3E POMGNT1 POPDC3 PORCN POT1 POU2F1 POU6F1 POU6F2 PPA2 PPARD PPEF1 PPFIA2 PPFIBP2 PPHLN1 PPIAL4A PPID PPIL4 PPM1L PPP1R12A PPP1R12B PPP1R1C PPP2R2A PPP2R3C PPP2R5A PPP2R5D PPP6R1 PPP6R3 PRAM1 PRB2 PRCP PRDM4 PRDM6 PRDM9 PRDX1 PRDX2 PREX2 PRG4 PRICKLE1 PRIM2 PRKACB PRKAG2 PRKCA PRKCB PRKCD PRKCE PRKRIP1 PRLR PRMT2 PRODH PRPF40A PRPF6 PRPF8 PRR13 PRR20B PRR4 PRRC2B PRRC2C PRRX1 PRSS57 PRTN3 PSG5 PSKH2 PSMD4 PSMD5 PSME4 PSMG4 PTBP3 PTCD2 PTCH1 PTCHD3 PTGFR PTGFRN PTK2 PTPDC1 PTPN12 PTPN14 PTPN18 PTPN3 PTPN4 PTPN9 PTPRC PTPRJ PTPRM PTPRO PTPRS PTRHD1 PTX4 PUM1 PWP2 PWWP2A QTGAL QTMAN QTRT2 R3HDM2 RAB11FIP3 RAB11FIP4 RAB27A RAB31 RAB40B RAB40C RAB6A RABEP2 RABGAP1 RABGAP1L RABL3 RAD17 RAD52 RAD54L RAI14 RALB RALGAPA2 RALGPS1 RALYL RANBP17 RANGRF RAP1B RAPGEF6 RAPGEFL1 RASA4 RASAL2 RASGRP3 RASSF5 RAX2 RB1 RBBP4 RBBP6 RBM15 RBM17 RBM26 RBM34 RBM4 RBM41 RBM45 RBM47 RBM4B RBM7 RBP5 RBPMS RBX1 RC3H1 RCC1 RCOR3 RDH13 RDX REDIC1 RELCH RETREG3 RFC2 RFX1 RFX8 RGL1 RGL3 RGPD2 RGPD4 RGPD5 RGPD6 RGPD8 RGS18 RGS20 RGS3 RHBDF1 RHEB RHEX RHOBTB1 RHOBTB2 RHOF RHOU RIC3 RIC8B RIMS3 RIOK2 RLN1 RMC1 RMDN2 RMND5A RMND5B RMP64 RNASE3 RND3 RNF13 RNF130 RNF149 RNF183 RNF20 RNF212 RNF217 RNF43 RNF44 RP9 RPA1 RPGR RPH3A RPL31 RPL35 RPL39L RPS19 RPS25 RPS3A RPS6KA3 RPS6KA4 RPTOR RREB1 RS1 RSBN1 RSF1 RSPH14 RSPH4A RSPRY1 RTKN RTN2 RTP2 RUFY2 RUNX1 RUNX1T1 RUVBL1 RWDD3 RXRA RYR1 RYR2 S100P SACK1H SAMD10 SAMD12 SAMD9 SAMM50 SARDH SAV1 SAXO4 SAYSD1 SBF2 SBSPON SCAI SCAPER SCARB1 SCD5 SCN9A SCO2 SCRN3 SCTR SCYL2 SDC2 SDC4 SDR42E1 SEC16A SECISBP2 SEL1L SEMA3D SEMA5A SEMA6A SEMA6C SEMA6D SENP2 SENP5 SENP7 SERAC1 SERF1A SERPINB9 SERPINI2 SESN1 SESTD1 SETMAR SEZ6 SFMBT2 SFSWAP SFT2D1 SFTPB SGIP1 SGK3 SGO1 SGPL1 SGSM3 SH2B1 SH2D1B SH2D5 SH3GLB2 SH3PXD2B SH3TC2 SHARPIN SHISA9 SIDT1 SIGLEC15 SIL1 SIMC1 SIN3A SIN3B SIRAL2 SIRT3 SIRT4 SKAP2 SKIC8 SKP1 SLBP SLC12A4 SLC16A11 SLC17A3 SLC17A8 SLC1A7 SLC22A1 SLC22A2 SLC23A3 SLC25A16 SLC25A18 SLC25A26 SLC25A27 SLC25A42 SLC25A51 SLC26A2 SLC26A5 SLC33A1 SLC35D1 SLC35E3 SLC36A4 SLC37A1 SLC38A4 SLC39A12 SLC39A3 SLC41A1 SLC44A1 SLC44A4 SLC4A2 SLC4A8 SLC5A12 SLC6A12 SLC6A13 SLC6A14 SLC6A17 SLC7A11 SLC7A14 SLC7A7 SLC8A1 SLC8B1 SLC9C2 SLCO2B1 SLITRK1 SMARCA2 SMARCA4 SMC5 SMG1 SMG7 SMIM12 SMIM15 SMIM3 SMIM7 SMYD3 SMYD4 SNAP23 SNF8 SNRNP40 SNRPG SNTB1 SNUPN SNX1 SNX14 SNX16 SNX24 SNX29 SNX31 SNX33 SNX4 SNX6 SOBP SOCS1 SOD2 SORBS1 SORBS2 SORD SORT1 SOSTDC1 SOX21 SOX6 SP140L SPAG17 SPAG9 SPATA17 SPATA22 SPATA31G1 SPATA31H1 SPATA9 SPATC1 SPDYA SPDYE3 SPECC1 SPEF2 SPESP1 SPG21 SPHKAP SPI1 SPICE1 SPIDR SPIN2B SPINK5 SPINT4 SPOCD1 SPOCK1 SPOCK2 SPPL3 SPRR2F SPRR2G SPTBN1 SPTBN2 SRCIN1 SREK1IP1 SRFBP1 SRGAP3 SRP68 SRSF7 SSBP2 SSR1 SSU72L5 SSX2IP ST3GAL4 ST6GAL1 ST6GALNAC3 ST6GALNAC5 ST8SIA1 ST8SIA4 STAMBPL1 STARD13 STAT6 STAU2 STIM1 STK10 STK32C STMN2 STOX2 STRBP STRIP2 STX12 STX2 STX4 STXBP3 SUCO SUGCT SUGP1 SULF1 SULT1A1 SUMF2 SUN2 SUN3 SUN5 SUPT6H SUPV3L1 SURF6 SUSD1 SV2A SVIL SVOP SWAP70 SYCE3 SYCP3 SYNE1 SYNE2 SYNGAP1 SYNJ1 SYNPO SYS1 SYT10 SYT14 SZRD1 TAAR5 TAB2 TACC2 TACR1 TAF11 TAF13 TAF1D TAF2 TAF6 TAFA1 TAMALIN TANC2 TAOK3 TAPT1 TARBP1 TARS3 TAS2R30 TAS2R4 TBATA TBC1D10A TBC1D15 TBC1D3C TBC1D4 TBC1D5 TBC1D7 TBC1D8 TBCCD1 TBK1 TBL1X TBL1XR1 TBX15 TCERG1 TCF24 TCF25 TCF7L2 TCHHL1 TCN1 TCOF1 TCP11 TCP11L1 TDO2 TDRD1 TDRD3 TDRD7 TEAD1 TEC TEKT5 TENT2 TERT TESMIN TESPA1 TET1 TET3 TG TGM5 TGS1 THADA THBS3 THG1L THNSL2 THOC5 THSD4 THSD7A THUMPD2 TIE1 TIGIT TIMM8A TIPARP TJAP1 TJP2 TLDC2 TLX1 TMBIM4 TMC1 TMC5 TMCC1 TMCO2 TMEM106B TMEM106C TMEM127 TMEM131L TMEM161B TMEM183A TMEM184B TMEM209 TMEM212 TMEM220 TMEM231 TMEM250 TMEM252 TMEM266 TMEM268 TMEM39B TMEM44 TMEM59 TMEM70 TMEM86B TMEM9 TMF1 TMOD1 TMPRSS12 TMT1B TMTC1 TMTC2 TNC TNFRSF11B TNFRSF1A TNFSF13B TNIP1 TNKS TNNI1 TNNI3 TNNT2 TNPO2 TNRC6B TOB2 TOGARAM1 TOM1 TOP1MT TOX2 TP53BP1 TP53TG5 TPCN1 TPD52L1 TPM2 TPP2 TPPP3 TPRG1 TRABD2A TRAM2 TRAP1 TRAPPC13 TRAPPC3 TRAPPC3L TRAPPC9 TRHR TRIM15 TRIM16 TRIM23 TRIM26 TRIM33 TRIM36 TRIM37 TRIM43 TRIM43B TRIM45 TRIM55 TRIM66 TRIO TRMT44 TRMT61B TRPA1 TRPC6 TRPM7 TRPS1 TRUB2 TSC1 TSC22D1 TSG101 TSGA13 TSHB TSLIG3A TSPAN3 TSPAN5 TSPAN7 TSR1 TTC17 TTC3 TTC39A TTC39B TTC6 TTC9C TTF1 TTK TTLL7 TTLL9 TTPAL TUBA1B TUBA1C TUBD1 TUBE1 TUBGCP5 TUBGCP6 TULP2 TUT4 TWIST2 TXNDC15 TXNL4A TYW1 U2AF1 UACA UBAC2 UBALD1 UBAP1 UBAP2L UBE2L3 UBE2V2 UBE2W UBLCP1 UBR1 UCK2 UCKL1 UEVLD UGGT1 UHRF2 UIMC1 ULK2 ULK3 ULK4 UNKL UPB1 UQCC1 UQCR10 UQCR11 URGCP UROS USH2A USO1 USP13 USP14 USP15 USP17L15 USP17L22 USP17L26 USP17L29 USP17L5 USP22 USP24 USP37 USP39 USP43 USP7 UTP18 UVRAG VANGL1 VASH2 VASP VCAM1 VCP VDAC2 VEGFC VGLL4 VIPR2 VIT VMP1 VPS13A VPS41 VPS45 VPS50 VPS8 VPS9D1 VRK2 VWA2 VXN WAC WASHC3 WASHC4 WDR11 WDR12 WDR17 WDR18 WDR19 WDR27 WDR45B WDR7 WDR76 WDR83OS WDR86 WEE1 WEE2 WFDC1 WIZ WNT3A WNT5B WNT7B WWC2 WWP1 WWP2 XDH XK XPO5 XPO6 XRN1 XRRA1 YLPM1 YPEL2 YTHDF3 YY1 ZBBX ZBED5 ZBTB45 ZBTB6 ZC3H18 ZC3H3 ZC3H4 ZCCHC7 ZCWPW1 ZDHHC17 ZDHHC19 ZEB2 ZFAND2A ZFAT ZFHX3 ZFP69 ZFP91 ZFPM2 ZFYVE19 ZFYVE26 ZHX3 ZIC5 ZIM2 ZMIZ1 ZMIZ2 ZMYM1 ZNF148 ZNF16 ZNF169 ZNF180 ZNF195 ZNF212 ZNF215 ZNF227 ZNF236 ZNF250 ZNF280D ZNF304 ZNF318 ZNF319 ZNF354B ZNF358 ZNF385A ZNF404 ZNF431 ZNF444 ZNF469 ZNF48 ZNF491 ZNF521 ZNF536 ZNF550 ZNF551 ZNF573 ZNF575 ZNF584 ZNF589 ZNF638 ZNF664 ZNF674 ZNF706 ZNF709 ZNF710 ZNF714 ZNF768 ZNF780B ZNFX1 ZNG1A ZNG1B ZNG1E ZNG1F ZNHIT3 ZNRD2 ZNRF2 ZRANB3 ZWINT ZZZ3
